Paper: PMC9598602
Source: Rummagene, which extracts columns of genes from supplementary tables. Genes are given as human symbols even where the study used another organism, and not in the table's order.

Column: antioxidants-11-01957.nxml--Gene
Caption: (RPLP0) [25]. Primers were obtained from Thermo Fisher Scientific; their sequences are given in **Table 1**  Primers (5′–3′) used for qRT-PCR analysesALPICATCBSCTHMPSTRPLP0SELENBP1SQOR
Genes (8): ALPI, CAT, CBS, CTH, MPST, RPLP0, SELENBP1, SQOR
